Source: Rummagene, which extracts columns of genes from supplementary tables. Genes are given as human symbols even where the study used another organism, and not in the table's order.

Genes (1167): AAK1 AASS ABCA1 ACAP1 ACRBP ACSL3 ADAM17 ADAM19 ADAM8 ADAMTSL4 ADGRE1 ADGRE2 ADGRE5 ADGRG3 ADNP ADNP2 AFF4 AGFG1 AGO2 AGO3 AGTPBP1 AHCTF1 AHDC1 AKAP17A AKAP7 AKIRIN1 AKIRIN2 AKNA ALG13 ALPL AMPD2 ANK1 ANKRD13D ANKRD28 ANPEP ANTXR2 ANXA3 AP1G1 AP5B1 APBB1IP APOBEC3A ARAF ARAP2 AREG ARF6 ARFGAP3 ARHGAP15 ARHGAP26 ARHGAP45 ARHGEF1 ARHGEF12 ARHGEF7 ARID2 ARID5A ARIH1 ARK2N ARL4A ARL5B ARRDC3 ASAP3 ATAD2 ATF3 ATG2A ATL2 ATP10D ATP13A3 ATP2A3 ATP2B1 ATXN1 ATXN1L BABAM2 BACH1 BACH2 BANK1 BAZ2A BBX BCAS2 BCL10 BCL2A1 BCL2L15 BCL6 BCLAF1 BCOR BIN3 BIRC2 BIRC6 BLM BLTP3B BMAL1 BNIP2 BNIP3L BORCS5 BRAF BRD1 BRIP1 BRPF3 BRWD3 BTAF1 BTBD9 BTG3 C19orf38 C5AR1 CA5B CALCOCO2 CALCRL CAMKK2 CAMSAP1 CAPN2 CAPN7 CASP8 CASP9 CAST CATIP CAVIN2 CBX4 CBX6 CCDC125 CCDC18 CCDC186 CCDC9 CCDC93 CCDC97 CCND3 CCNG2 CCNH CCNL1 CCNT2 CCRL2 CD1C CD200R1 CD200R1L CD300C CD44 CD69 CD79B CD83 CD93 CDC14A CDC40 CDC42EP4 CDC42SE1 CDK12 CDK16 CDK17 CDKN1C CDKN2D CEBPD CELF1 CEMIP2 CENPC CEP112 CEP170 CEP68 CERK CFLAR CFP CHD1 CHKA CHMP4B CHP1 CHSY1 CIC CIMAP1B CIRSR CLASRP CLDND1 CLEC1B CLEC7A CLINT1 CLIP1 CLK1 CLK3 CLK4 CLU CMIP CMPK2 CMTM2 CNN2 CNST COG3 CPEB2 CPEB4 CPSF7 CREBBP CREBRF CREM CRISPLD2 CRK CROCC CRTC2 CRY2 CSAD CSF2RB CSF3R CSGALNACT2 CSNK1A1 CSNK1D CSRNP1 CTBP2 CTDP1 CTH CTNNB1 CUX1 CXCL3 CXCR4 CYFIP2 CYLD CYRIA CYTH1 CYTH4 CYTIP DAP DCAF1 DCAF15 DCTN4 DDA1 DDHD1 DDX19B DDX3X DDX5 DDX6 DEF6 DENND1A DENND2A DENND3 DENND4A DENND5A DES DGAT2 DGKA DGKD DHX34 DIAPH1 DIAPH2 DLST DNAJC2 DNMBP DOT1L DSE DTNBP1 DUSP10 DUSP18 DUSP28 DXO DYNC1H1 DYRK1A DYSF E2F3 EAF1 ECD ECE1 EEIG2 EHD1 EHD4 EIF2AK3 EIF4E EIF4E3 ELF1 ELF2 ELF4 ELK3 ELL EMB EMD EMP3 EP300 EPC1 EPC2 ERBB2 ERICH1 ERN1 ERO1B ESAM ESYT2 ETF1 ETS2 ETV3 ETV7 EVI2B EWSR1 EXT1 EXTL3 EZH2 EZR F5 FAM107B FAM110A FAM167A FAM53C FAM76B FAM8A1 FANCL FASTKD5 FBRS FBXL5 FBXO11 FBXO33 FBXO34 FBXW7 FCAR FFAR2 FHAD1 FHIP2A FHL2 FLOT2 FLT1 FMNL1 FNDC3B FOS FOSB FOSL1 FOSL2 FOXJ2 FOXJ3 FOXK1 FOXM1 FOXN3 FOXO3 FOXP1 FRS2 FRY FURIN FYN G0S2 GAB1 GAB2 GABARAPL1 GABPB1 GADD45B GALNT3 GAPVD1 GATAD2B GCC2 GCH1 GCNA GCOM1 GDPD5 GIMAP2 GK5 GKAP1 GLS GLT1D1 GMEB1 GMEB2 GMPR GNA13 GNA15 GNAZ GNE GNG11 GOLM1 GON4L GPAT4 GPATCH8 GPBP1 GPCPD1 GPR183 GPR84 GRAP2 GRB10 GRK2 GSE1 GSK3A GTPBP1 GUCY1A1 GUCY1B1 GZF1 GZMB HACD4 HAPLN3 HBA1 HBP1 HDAC4 HECA HELLS HELZ HELZ2 HERC3 HES4 HGS HHEX HIF1A HIP1R HIPK1 HIVEP1 HIVEP2 HJURP HMGXB4 HNRNPA1 HNRNPH1 HNRNPM HNRNPU HNRNPUL1 HPSE HRH2 HSF1 HYCC2 ICAM1 ID1 ID2 ID3 IFI44L IFRD1 IGF2BP2 IL15 IL16 IL1R1 IL1R2 IL1RAP IL4R IL6R ILF3 ING1 ING3 INO80 INO80C INPP5K INTS6 IP6K2 IPCEF1 IQSEC1 IRAG2 IRAK2 IRF1 IRF7 IRF9 ISG20 ISG20L2 ITGA2B ITGA5 ITGAX ITIH4 ITK ITPRID2 IVNS1ABP JAG1 JARID2 JDP2 JMJD1C JMJD6 JMY JOSD1 JUNB KAT6A KAT6B KBTBD2 KCNA3 KCNQ1 KCTD20 KCTD6 KDM2A KDM3A KDM3B KDM4B KDM5C KDM6A KDM7A KHDRBS1 KIF13A KIF14 KIF15 KIF18A KIFBP KLF10 KLF11 KLF3 KLF4 KLF6 KLHL15 KMT2D KMT2E KRAS KSR1 KYNU L3MBTL3 LAPTM4A LATS2 LBH LCK LCN2 LCOR LCP2 LDLR LEMD3 LENG8 LFNG LGALS12 LILRA2 LIMD2 LIMK2 LMNB1 LMTK2 LONRF3 LPAR2 LPCAT1 LRCH3 LRCH4 LRRC4 LRRC8C LRRFIP1 LRRFIP2 LRRK2 LTBP1 LUZP1 LYN LYRM1 LYSMD3 LYST MACO1 MAFB MAFF MAFG MAK MALT1 MAML1 MAN2A2 MAP1LC3B MAP2K3 MAP2K6 MAP3K2 MAP3K20 MAP3K8 MAP4K1 MAP4K3 MAP4K4 MAP4K5 MAPK1IP1L MAPK8IP3 MAPKAPK2 MAPRE2 MARCKSL1 MARK2 MARK4 MASTL MATR3 MBD2 MBD6 MBNL1 MCTP1 MDM4 MECP2 MED13 MED13L MED14 MED15 MED29 MEF2A MEF2D MEFV MET METRNL METTL22 METTL9 MEX3C MGAM MGRN1 MID1IP1 MIDEAS MIDN MIER1 MINK1 MIOS MIXL1 MKLN1 MKNK2 MKRN1 MLXIP MMP25 MOAP1 MS4A3 MSI2 MSL2 MTHFD1L MTHFR MTMR10 MTMR3 MTMR6 MTSS1 MTSS2 MVB12B MX1 MX2 MYH9 MYL4 MYO1G MYO7B N4BP2 NACC2 NAF1 NAMPT NBEAL2 NCKAP5L NCOA2 NCOR2 NDC80 NDE1 NDEL1 NDRG1 NECAP1 NEDD4 NEDD9 NEIL3 NEK1 NEK2 NELFA NET1 NEXN NFAT5 NFIL3 NFIX NFKB1 NFKB2 NFKBIA NFKBIB NFKBID NFKBIE NGLY1 NHERF1 NIPBL NLRP1 NLRP12 NLRP3 NOCT NOD2 NOL4L NOSTRIN NOTCH1 NPHP4 NR1D2 NR1H2 NR3C1 NR4A1 NR4A2 NR4A3 NRF1 NRG1 NRGN NRM NRROS NSRP1 NUDT21 NUP153 NUP210 NUP210L NUP98 NXF1 NXPE3 NXT1 OAF OAS3 OASL OGT OLR1 OSBP OSBPL8 OSM OTUD5 OXSR1 P2RY12 P2RY13 P2RY2 PABPC1 PADI4 PAFAH1B1 PAG1 PAN3 PAQR7 PARD3 PARP8 PARVA PBX2 PCF11 PCGF5 PCIF1 PDCD4 PDE12 PDE4A PDE4B PDE4D PDLIM1 PDLIM7 PDPK1 PER1 PER2 PF4V1 PGS1 PHACTR1 PHF1 PHF10 PHF11 PHF12 PHF19 PHF20 PHF20L1 PHF3 PHKA2 PHLDA2 PHLPP1 PHLPP2 PHTF1 PI4KA PIAS1 PIGA PIK3CG PIK3R1 PIK3R5 PITPNB PITPNM1 PITPNM2 PKN2 PLA1A PLAAT4 PLAC8 PLAGL2 PLAUR PLCB1 PLCXD1 PLD4 PLEC PLEKHG2 PLEKHO2 PLK2 PLK3 PLP2 PLPPR2 PML PNP PNPLA8 POLDIP3 POLQ POLR1F POLR3E POPDC1 POU2F2 PPM1A PPM1D PPP1CB PPP1R10 PPP1R15A PPP2R2A PPP4R2 PPP4R3A PPP6C PPP6R1 PRDM1 PRDM2 PRKACA PRKAG2 PRKAR2B PRKCB PRKCE PRKCH PRKD2 PRMT2IP PRMT9 PRRC2A PSEN1 PSMD12 PSME4 PTGER4 PTGS2 PTK2 PTK2B PTP4A1 PTP4A2 PTPN1 PTPRC PTPRE PURB PXK QRICH1 R3HDM4 RAB11FIP4 RAB21 RAB24 RAB27A RAB37 RAB44 RAF1 RAI1 RALGAPA2 RANBP2 RANBP9 RAP1B RAPGEF2 RARA RASGEF1B RASGRP2 RAVER1 RAVER2 RB1CC1 RBBP6 RBBP8 RBKS RBM17 RBM22 RBM27 RBM33 RBM38 RBM39 RBM5 RBM7 RBPJ RC3H1 RCC2 RCOR1 REL RELA RELB RELT RERE REV3L REXO1 RFX2 RGS1 RGS18 RICTOR RILPL2 RIN3 RIOK3 RIPK2 RIPOR2 RLF RLIM RMND5A RNASE10 RNF10 RNF103 RNF138 RNF168 RNF175 RNF4 RNF44 RNMT ROBO2 RPGR RPP21 RPS6KA5 RRP12 RSF1 RSRC2 RSRP1 RUNX1 RUNX2 RUNX3 RYBP S100A8 S100A9 S100P S1PR1 SAMSN1 SAP30BP SATB1 SBDS SBNO2 SCAF4 SCAF8 SCLT1 SCML4 SDE2 SEC14L1 SEC16A SEC24A SEC24B SELL SELP SEMA4A SEMA4D SENP2 SENP5 SENP6 SERPINB1 SERPINB10 SERPINB9 SERTAD1 SERTAD2 SESN2 SESN3 SESTD1 SETD1B SETD5 SF1 SF3A1 SF3B4 SFPQ SFSWAP SH2B2 SH2B3 SH2D3C SH3BP1 SH3BP2 SH3BP5 SH3KBP1 SH3TC1 SHKBP1 SHOC2 SIAH2 SIK1 SIK3 SIN3A SIPA1L1 SIRT1 SKA1 SKIL SKP1 SLC11A1 SLC12A6 SLC22A15 SLC22A4 SLC24A3 SLC25A28 SLC25A45 SLC2A1 SLC2A14 SLC2A3 SLC38A1 SLC43A2 SLC9B2 SLCO3A1 SLMAP SLTM SMARCD1 SMCHD1 SMG1 SMIM13 SMNDC1 SNRK SNX9 SOCS1 SOS2 SP100 SP140 SP3 SP4 SPACA9 SPAG1 SPAG5 SPAG9 SPATA2 SPATA2L SPATA6 SPEN SPHK1 SPI1 SPOPL SPTY2D1 SRRT SSBP2 SSH2 STARD5 STARD8 STAU1 STEAP4 STING1 STK10 STK26 STK35 STK38L STK4 STK40 STRN4 STX11 STX16 STX5 SUCO SUPT5H SUPT6H SUSD6 SVIL SYAP1 SYNE2 SYNE3 SYNJ2 TACC1 TAF2 TAGAP TAGLN2 TAMALIN TANK TAPT1 TATDN1 TBK1 TBPL1 TCEANC TCF7L2 TCP11L2 TEDC1 TENT4A TENT4B TENT5C TES TET2 TET3 TFDP1 TGFB1 TGIF1 THAP9 THBS1 THEM4 TICAM1 TIGD1 TIPARP TLE1 TLE3 TLE4 TLK2 TLR10 TLR2 TMEM131L TMEM87B TMF1 TMTC2 TMX4 TNFAIP3 TNFAIP6 TNFRSF10B TNFRSF1A TNFRSF1B TNFSF10 TNFSF8 TNIP1 TNK2 TNKS TOB1 TOB2 TOM1 TOP1 TP53BP2 TPCN2 TPP2 TRA2A TRABD TRAF1 TRAF3 TRAF3IP2 TRAF3IP3 TRAPPC1 TRAPPC10 TREM1 TRIB1 TRIB2 TRIM25 TRIM8 TRMT10B TRMT6 TROAP TRPM6 TRPS1 TSC22D4 TSEN54 TSHZ1 TSPAN32 TSPYL2 TTC19 TTC21A TTC7A TUBA4A TUBB4B TUFT1 TWIST2 TXLNG TXNDC11 TYK2 U2SURP UAP1 UBAC2 UBALD1 UBAP1 UBE2A UBE2B UBE2D3 UBE2E3 UBE2O UBP1 UBR4 UBXN2A UHRF2 UIMC1 UPP1 USHBP1 USP15 USP16 USP3 USP36 USP38 USP4 USP47 USP8 USP9X USPL1 UVRAG VCAN VDR VEGFA VEZF1 VGLL4 VPS33B VPS37B VRK2 VSTM1 WAC WAS WDFY2 WDR26 WDR45B WDR47 WDR48 WDR59 WEE1 WHAMM WTAP XAB2 XBP1 XPO6 XRN1 YBX3 YJEFN3 YPEL5 YTHDF1 YTHDF3 ZBP1 ZBTB1 ZBTB10 ZBTB11 ZBTB17 ZBTB18 ZBTB2 ZBTB21 ZBTB35 ZBTB49 ZC3H13 ZC3H18 ZC3HAV1 ZEB1 ZEB2 ZFAND3 ZFP36 ZFP36L1 ZFX ZGRF1 ZMIZ1 ZMYM5 ZNF100 ZNF165 ZNF207 ZNF217 ZNF267 ZNF276 ZNF277 ZNF281 ZNF292 ZNF326 ZNF335 ZNF394 ZNF407 ZNF410 ZNF451 ZNF503 ZNF644 ZNF674 ZNF703 ZNF800 ZNFX1 ZNRF1 ZRANB1 ZSWIM1 ZXDC
Column: mmc4.xlsx-Published_Differentiation_Sets-SaeedEtAl2014_Monocyte_Associated

Genes (54): ADORA2A ATP13A3 ATP2B1 CCL2 CD1D CEBPD CXCL1 DNAJB4 DPYD EHD1 EIF4E FGL2 FOS FUCA1 GCLM GIMAP6 HIVEP1 HIVEP2 ICAM1 IL1RN IL6 ITGAV JAG1 KCNJ2 KMO LPL MAFF MS4A6A MSC NAB1 NFKB1 NR4A3 OLR1 P2RY13 PDSS1 PHLDA1 PHLDA2 PPP1R15A RAPGEF2 RCBTB2 SAV1 SERPINB9 SERPINE1 SLAMF7 SLC35A1 SLC39A8 SPHK1 STK38L TNFAIP6 TNIP3 TPST1 TRAF1 UAP1 ZBTB10
Column: mmc4.xlsx-Published_Differentiation_Sets-ItalianiEtAl2014_M1differentiation_Associated

Genes (56): A2M ADAMDEC1 C1QB CCL23 CD59 CD69 CD93 CHST2 CPM CRISPLD2 CTSC CTSK CYP51A1 DENND4C DUSP6 EGR1 EREG FAH FOSB FYN GPNMB HPSE ICAM3 IFI44L LGMN MAOA MARCKSL1 MS4A4A MXD1 NLRP3 NPC1 NR1H3 NR4A2 NUPR1 OSBPL1A PDE4B PF4 PLAC8 PLTP PMP22 RGS2 RNASE2 S100A12 S100A8 SELL SIK1 SLC1A3 SLC38A6 SLC47A1 SLCO4C1 TFPI THBS1 TNFSF10 TREM2 VCAN VNN2
Column: mmc4.xlsx-Published_Differentiation_Sets-ItalianiEtAl2014_M2differentiation_Associated

Genes (110): A2M ADAMDEC1 ADORA2A ATP13A3 ATP2B1 C1QB CCL2 CCL23 CD1D CD59 CD69 CD93 CEBPD CHST2 CPM CRISPLD2 CTSC CTSK CXCL1 CYP51A1 DENND4C DNAJB4 DPYD DUSP6 EGR1 EHD1 EIF4E EREG FAH FGL2 FOS FOSB FUCA1 FYN GCLM GIMAP6 GPNMB HIVEP1 HIVEP2 HPSE ICAM1 ICAM3 IFI44L IL1RN IL6 ITGAV JAG1 KCNJ2 KMO LGMN LPL MAFF MAOA MARCKSL1 MS4A4A MS4A6A MSC MXD1 NAB1 NFKB1 NLRP3 NPC1 NR1H3 NR4A2 NR4A3 NUPR1 OLR1 OSBPL1A P2RY13 PDE4B PDSS1 PF4 PHLDA1 PHLDA2 PLAC8 PLTP PMP22 PPP1R15A RAPGEF2 RCBTB2 RGS2 RNASE2 S100A12 S100A8 SAV1 SELL SERPINB9 SERPINE1 SIK1 SLAMF7 SLC1A3 SLC35A1 SLC38A6 SLC39A8 SLC47A1 SLCO4C1 SPHK1 STK38L TFPI THBS1 TNFAIP6 TNFSF10 TNIP3 TPST1 TRAF1 TREM2 UAP1 VCAN VNN2 ZBTB10
Column: mmc4.xlsx-Published_Differentiation_Sets-ItalianiEtAl2014_M1orM2differentiation_Associated

Genes (57): APOBEC3G APOL6 B2M BANK1 CASP1 DDX60 DDX60L DHX58 EIF2AK2 EPSTI1 FAS GBP2 HERC5 HERC6 HIF1A IFI16 IFI27 IFI35 IFI44 IFI6 IFIH1 IFIT3 IRF7 IRF9 ISG15 ISG20 LGALS3BP MX1 MX2 NFKBIA NMI OAS2 OAS3 PARP14 PARP9 PLAAT4 PML PSMB8 PSMB9 PSME2 PTPN1 RIGI RSAD2 SAMD9 SAMD9L SAMHD1 SP100 STAT1 STAT3 TRIM22 TRIM25 TRIM5 UBE2L6 VAMP5 WARS1 XAF1 ZNFX1
Column: mmc3.xlsx-ISG_set_forScoring-ADAR
Caption: of the differential expression signatures and identified 11 gene modules (Figures 3A and 3B; **Table S3**)  Table S3. Gene-Set Enrichment Testing of Differential Expression Modules, Related to Figure 3The “geneset_enrichment” tab includes the rank, gene set name, odds ratio (OR), and FDR-corrected q-value for the top 10 gene-sets associated with each differential expression module (ranked by q-value) based on Fisher’s exact tests. The “module_membership” tab includes the module assignment for all genes tested for differential expression including insignificant genes labeled as “Not significant.” The “ISG_set_forScoring” tab includes differentially expressed genes in the “global up” module that were annotated as interferon stimulated genes (ISGs) and subsequently used for computing the ISG score. The Unique_IFN_Alpha_Set species the genes included in the HALLMARK_INTERFERON_ALPHA_RESPONSE gene set but not the HALLMARK_INTERFERON_GAMMA_RESPONSE gene set, and Unique_IFN_Gamma_Set specifies the converse gene set

Genes (17): CCRL2 CD47 CNP CSF1 ELF1 GMPR LPAR6 NCOA7 NUB1 OAS1 PARP9 SAMD9 SELL TENT5A TMEM140 TRIM5 UBA7
Column: mmc3.xlsx-Unique_IFN_Alpha_Set-GBP2

Genes (100): APOL6 ARID5B ARL4A BANK1 BPGM BTG1 CASP4 CASP7 CCL2 CCL5 CD274 CD38 CD40 CD69 CD86 CDKN1A CFH CIITA CMKLR1 CSF2RB EIF4E3 FAS FCGR1A FGL2 FPR1 GCH1 GPR18 GZMA HIF1A HLA-DQA1 ICAM1 IDO1 IFIT1 IFNAR2 IL10RA IL15RA IL2RB IL6 IRF4 IRF5 IRF8 ISOC1 ITGB7 JAK2 LATS2 LCP2 LYSMD2 MARCHF1 MTHFD2 MVP MX2 MYD88 NAMPT NCOA3 NFKB1 NFKBIA NLRC5 NOD1 NUP93 OAS2 OAS3 PDE4B PLA2G4A PML PNP PSMA2 PSMB2 PTGS2 PTPN1 PTPN6 RBCK1 RIGI RIPK1 SAMHD1 SECTM1 SELP SERPING1 SLAMF7 SOCS1 SOD2 SRI SSPN ST3GAL5 ST8SIA4 STAT1 STAT3 STAT4 TAPBP TMT1B TNFAIP2 TNFAIP3 TNFAIP6 TNFSF10 TOR1B UPP1 VAMP5 VAMP8 XAF1 ZBP1 ZNFX1
Column: mmc3.xlsx-Unique_IFN_Gamma_Set-SPPL2A

Paper: PMC7707107 (part 2 of 2)
